Source: Rummagene, which extracts columns of genes from supplementary tables. Genes are given as human symbols even where the study used another organism, and not in the table's order.

Genes (23): AGTR1 ALDH1L1 AMT ATIC DHFR DHFR2 FOLR2 FOLR3 FTCD GART IL1B MPO MTFMT MTHFD1 MTHFD2 MTHFR MTR PTGS1 PTGS2 SHMT1 SHMT2 TNF TYMS
Column: 7382130.f6.txt--Drug_targets---Batman-ScoreGT2targets
Caption: Supplementary data 1: the details on Celastrol-related targets from the TCSMP database, the Swiss Target database, and the Batman database  Click here for additional data file

Genes (95): ACE ACP1 AGTR1 AKR1B1 AKR1C3 ALDH2 ALOX12 ALOX5 ALOX5AP AR ATP12A BMP1 CALCRL CCKBR CD81 CDC25B CES2 CMA1 CPB2 CTSA CTSS CYP17A1 CYP19A1 CYSLTR1 DPP4 EDNRA EDNRB EPHA2 F10 F2 F9 GPBAR1 HCAR2 HDAC1 HDAC6 HSD11B1 HSF1 IKBKB IL6 ITGA4 JAK1 JAK2 JAK3 KAT2B MAPKAPK2 MCL1 MDM2 MMP1 MMP2 MMP3 MPEG1 NR1H2 NR1H4 NR3C1 NR3C2 OPRD1 OPRK1 OPRM1 PDE4D PGR PLA2G1B PLA2G4A PLCG1 POLB PPARG PRKCA PTGDR PTGDR2 PTGER3 PTGFR PTPN1 PTPN11 PTPRF RASGRP3 RCE1 REN S1PR2 SHBG SLC10A1 SLC10A2 SRD5A2 ST3GAL1 STS TBXA2R TBXAS1 TERT THRA THRB TLR9 TRPA1 TRPM8 TUBB1 TYMS UBLCP1 XIAP
Column: 7382130.f6.txt--Unnamed_2
Caption: Supplementary data 1: the details on Celastrol-related targets from the TCSMP database, the Swiss Target database, and the Batman database  Click here for additional data file

Genes (50): ATF2 BAX BCL2 BCL2L1 BIRC5 CASP1 CASP3 CASP8 CASP9 CCND1 CCND2 CDK4 CDK6 CDKN1A CREB1 CSF2 CTSB DUOX2 ENPP7 FASLG FASN FGF2 FOS ICAM1 IL1B IL6 JUN LITAF MAPK8 MAPK8IP2 MCL1 MMP1 MMP2 MMP3 MMP9 NFKBIA NOS3 PECAM1 PLAU PRKCG PTGER3 PTGS1 PTGS2 PTPN1 PTPN6 RELA SELE STAT3 TP63 VEGFA
Column: 7382130.f6.txt--Drug_targets---TCSMP
Caption: Supplementary data 1: the details on Celastrol-related targets from the TCSMP database, the Swiss Target database, and the Batman database  Click here for additional data file

Genes (156): ACE ACP1 AGTR1 AKR1B1 AKR1C3 ALDH1L1 ALDH2 ALOX12 ALOX5 ALOX5AP AMT AR ATF2 ATIC ATP12A BAX BCL2 BCL2L1 BIRC5 BMP1 CALCRL CASP1 CASP3 CASP8 CASP9 CCKBR CCND1 CCND2 CD81 CDC25B CDK4 CDK6 CDKN1A CES2 CMA1 CPB2 CREB1 CSF2 CTSA CTSB CTSS CYP17A1 CYP19A1 CYSLTR1 DHFR DHFR2 DPP4 DUOX2 EDNRA EDNRB ENPP7 EPHA2 F10 F2 F9 FASLG FASN FGF2 FOLR2 FOLR3 FOS FTCD GART GPBAR1 HCAR2 HDAC1 HDAC6 HSD11B1 HSF1 ICAM1 IKBKB IL1B IL6 ITGA4 JAK1 JAK2 JAK3 JUN KAT2B LITAF MAPK8 MAPK8IP2 MAPKAPK2 MCL1 MDM2 MMP1 MMP2 MMP3 MMP9 MPEG1 MPO MTFMT MTHFD1 MTHFD2 MTHFR MTR NFKBIA NOS3 NR1H2 NR1H4 NR3C1 NR3C2 OPRD1 OPRK1 OPRM1 PDE4D PECAM1 PGR PLA2G1B PLA2G4A PLAU PLCG1 POLB PPARG PRKCA PRKCG PTGDR PTGDR2 PTGER3 PTGFR PTGS1 PTGS2 PTPN1 PTPN11 PTPN6 PTPRF RASGRP3 RCE1 RELA REN S1PR2 SELE SHBG SHMT1 SHMT2 SLC10A1 SLC10A2 SRD5A2 ST3GAL1 STAT3 STS TBXA2R TBXAS1 TERT THRA THRB TLR9 TNF TP63 TRPA1 TRPM8 TUBB1 TYMS UBLCP1 VEGFA XIAP
Column: 7382130.f6.txt--Drug_targets---Total_drug_targets
Caption: Supplementary data 1: the details on Celastrol-related targets from the TCSMP database, the Swiss Target database, and the Batman database  Click here for additional data file

Genes (74): ACE ACP1 AGTR1 AKR1B1 ALDH2 ALOX12 AR ATP12A BAX BCL2 BCL2L1 CASP1 CASP3 CASP8 CASP9 CCND1 CDK4 CDKN1A CREB1 CSF2 CTSB CYP17A1 CYP19A1 DPP4 EDNRA EDNRB F2 F9 FASLG FGF2 FOS GPBAR1 HSD11B1 ICAM1 IKBKB IL1B IL6 ITGA4 JAK2 JUN MAPK8 MCL1 MDM2 MMP1 MMP2 MMP3 MMP9 MPO MTFMT MTHFR NFKBIA NOS3 NR1H2 NR1H4 NR3C1 NR3C2 OPRM1 PECAM1 PPARG PRKCA PTGS2 PTPN1 PTPN11 RELA REN SELE SHBG STAT3 STS TERT TLR9 TNF TP63 VEGFA
Column: 7382130.f3.txt--name; 7382130.f3.txt--shared_name
Caption: Supplementary Table 3: PPI network analysis for Celastrol-DCM major targets  Click here for additional data file

Genes (201): A2M ACE ACE2 ACVR1C ADIPOQ ADIPOR1 ADRB2 AGER AGT AGTR2 AHSA1 AIM2 AIMP2 AKT1 APLN APOA1 APRT ATF3 ATP2A2 ATP6AP2 ATP7A BAD BCL2 BCL6 BECN1 BEST1 BGLAP CASP12 CASP3 CASP8 CASP9 CASQ2 CASR CAV3 CCR2 CD36 CEACAM1 CERS5 CFL1 CRK CRP CSF3 CTH CTNNB1 CXCL10 CXCL8 CYP2B6 CYP2J2 DAPK2 DCN DDAH1 DDAH2 DECR1 DIRAS3 DPP4 DUSP5 EDN1 EGF EGFR ELMO1 ENHO EPHB2 EPO ERBB2 ERBB4 FGF1 FGF19 FGF21 FGL2 FN1 FOXO1 FOXO3 GABPA GCG GJA1 GLP1R GPBAR1 GRAP2 GRK2 GSDMD GSK3B GSN HDAC3 HMOX1 HNF1A HSD11B1 IAPP IGF1 IGF1R IGF2 IL10 IL17A IL1B INPP5F INS KEAP1 KL KLF4 KLK1 KNG1 LEP LGALS3 LIN28A LONP1 MAOA MAPK1 MAPK14 MAPK3 MAPK8 MAT2B MECP2 MED13 MFAP1 MICU1 MME MMP9 MST1 MTDH MYH6 MYLK2 NECTIN1 NEDD4L NFE2L2 NGF NLRP3 NOD2 NOS3 NPPA NR1H4 NR1I2 NRG1 OGA OPA1 PAEP PARP1 PDE5A PHB1 PIK3CA PIK3CB PIK3CD PIK3CG PIM1 PLN POLDIP2 PPARA PPARG PRKAA1 PRKAA2 PRKAB1 PRKCD PTPA PYCARD RABGEF1 RAP1A RBFOX2 REN RENBP RETN RLN2 RLN3 RNF19A ROS1 RPS6KA1 RYR2 SERPINE1 SGK1 SIRT1 SIRT3 SIRT6 SLC25A4 SLC2A1 SLC5A2 SLC8A1 SMAD2 SMAD7 SMC2 SPP1 ST3GAL4 STAT3 STS SYK TAX1BP1 TBC1D1 TERF2IP TERT TGFB1 TINCR TLR2 TLR3 TNF TNNI3 TOR2A TP53 TXNIP TXNRD3 VDAC1 VDR VEGFA VEGFB XDH XPR1
Column: 7382130.f7.txt--Unnamed_2
Caption: Supplementary data 2: the details on DCM-related targets from the DisGeNET database, OMIM database, and GeneCard database (relevance score > 5)  Click here for additional data file

Genes (113): ABCC8 ABCC9 ACE ACTC1 ACTN2 AKT2 ALPK3 APPL1 AQP2 AVP AVPR2 BAG3 BLK CAPN10 CAV3 CCR5 CEL CMYA5 CRYAB CSRP3 CTLA4 DES DMD DNAJC3 DSG2 DSP ENPP1 EPO EYA4 FKTN FLNC FOXC2 GATAD1 GCK GLIS3 GPD2 HFE HMGA1 HNF1A HNF1B HNF4A IAPP IER3IP1 IGF2BP2 IL1RN IL2RA IL6 INS INSR IRS1 IRS2 ITPR3 JPH2 KCNJ11 KLF11 LAMA4 LDB3 LIMS2 LIPC LMNA MAFA MAPK8IP1 MTNR1B MYBPC3 MYH6 MYH7 MYL2 MYL3 MYLK2 MYO6 MYOZ2 MYPN NEUROD1 NEXN PAX4 PDX1 PLN PON1 PPARG PPCS PRDM16 PRKAG2 PSEN1 PSEN2 PTPN22 RAF1 RBM20 RETN RRAD SCN5A SDHA SGCD SLC2A2 SLC30A8 SOD2 SPINK1 SUMO4 TBC1D4 TCAP TCF7L2 TNNC1 TNNI3 TNNI3K TNNT2 TPM1 TTN UCP3 VCL VEGFA WFS1 XIRP1 XIRP2 ZFP57
Column: 7382130.f7.txt--Unnamed_30
Caption: Supplementary data 2: the details on DCM-related targets from the DisGeNET database, OMIM database, and GeneCard database (relevance score > 5)  Click here for additional data file

Genes (1602): A2M ABCA1 ABCA4 ABCB1 ABCB11 ABCB7 ABCC6 ABCC8 ABCC9 ABHD5 ACAD9 ACADL ACADM ACADS ACADVL ACE ACE2 ACHE ACO1 ACP1 ACTA1 ACTB ACTC1 ACTG1 ACTN1 ACTN2 ACTN4 ACVR1C ADA ADAM17 ADAR ADAT3 ADCY10 ADCY3 ADCY5 ADCY6 ADCY8 ADGRV1 ADH1B ADIPOQ ADIPOR1 ADM ADORA1 ADORA2A ADRA1D ADRA2C ADRB1 ADRB2 ADRB3 AFP AGBL5 AGER AGK AGL AGPAT1 AGPAT2 AGT AGTR1 AGTR2 AHDC1 AHI1 AHSA1 AHSG AIM2 AIMP2 AIP AKR1B1 AKT1 AKT2 ALAS1 ALAS2 ALB ALDH2 ALMS1 ALOX12 ALPK3 AMACR AMBP AMPD1 ANGPT2 ANGPTL4 ANGPTL8 ANK2 ANK3 ANKRD1 ANKS6 ANO5 ANPEP ANXA5 AOC3 APLN APLNR APOA1 APOA2 APOA4 APOB APOC3 APOD APOE APOH APP APPL1 APRT APTX AQP1 AQP2 AQP4 AQR AR ARAF ARG1 ARMC5 ARNT2 ARSA ATF3 ATF6 ATM ATP12A ATP13A2 ATP2A1 ATP2A2 ATP2A3 ATP2B3 ATP4A ATP5F1A ATP5F1E ATP6AP2 ATP7A ATP7B ATXN1 ATXN10 ATXN2 ATXN3 AVP AVPR1B AVPR2 B2M BAD BAG3 BAIAP2L1 BAMBI BAX BAZ1B BBS1 BBS10 BBS12 BBS2 BBS4 BBS5 BBS7 BCHE BCL2 BCL2L1 BCL6 BCS1L BDKRB2 BDNF BECN1 BEST1 BGLAP BIN1 BLK BLM BLOC1S1 BMAL1 BMP2 BMP6 BMPER BRAF BRCA1 BRCA2 BSCL2 BSG BUD23 C3 C4A CA4 CACNA1A CACNA1C CACNA1D CACNA1H CACNA1S CACNA2D1 CACNB2 CALCA CALR CALR3 CAMK2D CAPN10 CAPN3 CARTPT CASP1 CASP12 CASP2 CASP3 CASP4 CASP7 CASP8 CASP9 CASQ2 CASR CAT CAV1 CAV3 CAVIN1 CAVIN4 CBL CCK CCL11 CCL2 CCL3 CCL5 CCN2 CCND1 CCR2 CCR5 CCR6 CD163 CD19 CD1C CD1D CD248 CD274 CD28 CD2AP CD34 CD36 CD38 CD4 CD40 CD40LG CD44 CD63 CD68 CD69 CD79A CD80 CD86 CD8A CDAN1 CDC123 CDC42SE1 CDH1 CDH2 CDH23 CDH5 CDIN1 CDK4 CDKAL1 CDKN1A CDKN1B CDKN1C CDKN2A CDKN3 CDON CEACAM1 CEACAM5 CEBPA CEL CEP290 CEP295 CERKL CERS5 CFAP410 CFAP47 CFD CFH CFL1 CFTR CHGA CHIT1 CHKB CHRM2 CIDEC CIITA CISD1 CISD2 CISD3 CISH CKM CKMT2 CLCN1 CLCNKA CLCNKB CLIP2 CLN3 CLPX CLRN1 CLU CMYA5 CNBP CNGA1 CNGB1 CNNM4 CNR1 COA3 COG2 COL17A1 COL1A1 COL1A2 COL3A1 COL4A2 COL7A1 COMT COQ2 COQ4 COQ6 COQ8A COQ9 COX10 COX15 COX4I1 COX5A COX6B1 COX8A CP CPOX CPT1A CPT1B CPT2 CRAT CRB1 CREB1 CREBBP CRH CRK CROCC CRP CRX CRYAA CRYAB CS CSF1 CSF2 CSF3 CSH2 CSRP3 CST3 CTCF CTF1 CTH CTLA4 CTNNA1 CTNNA3 CTNNB1 CTNND1 CTSB CTSD CTSL CXADR CXCL10 CXCL12 CXCL8 CXCR4 CYBB CYBRD1 CYCS CYP11A1 CYP11B2 CYP17A1 CYP19A1 CYP21A2 CYP27B1 CYP2B6 CYP2D6 CYP2E1 CYP2J2 CYP3A4 DAG1 DAPK2 DARS2 DCAF8 DCN DCTN1 DDAH1 DDAH2 DDIT3 DDX3X DDX41 DECR1 DES DGAT1 DGUOK DHDDS DIO2 DIRAS3 DKC1 DLD DLK1 DLL1 DMD DMPK DNAAF3 DNAH8 DNAJC21 DNAJC3 DNASE1L1 DNM1 DNM1L DNM2 DNMT1 DNMT3L DPP4 DPP6 DRD2 DRD5 DSC2 DSG1 DSG2 DSG3 DSP DSTYK DTNA DTNBP1 DUS1L DUSP1 DUSP5 DYSF ECHS1 EDN1 EDNRA EDNRB EFEMP1 EFTUD2 EGF EGFR EIF2AK1 EIF2AK3 ELAC2 ELMO1 ELN EMD ENHO ENPP1 ENTPD1 EP300 EPB42 EPG5 EPHB2 EPO EPRS1 ERBB2 ERBB3 ERBB4 ERCC1 ERCC2 ERCC3 ERCC4 ERCC6 ERFE ERN1 ESR1 ESR2 ESRRA ETFA ETFB ETFDH EXOSC4 EYA1 EYA4 EYS F13A1 F2 F3 F5 F9 FABP1 FABP12 FABP3 FABP4 FADS1 FAH FAM50B FANCA FANCB FANCC FANCD2 FANCE FANCF FANCG FANCI FANCL FANCM FAS FASLG FASTKD2 FBN1 FBXL4 FCGR2A FCGR3B FECH FGA FGF1 FGF19 FGF2 FGF21 FGF23 FGF8 FGFR1 FGFR3 FGGY FGL2 FH FHL2 FHOD3 FIG4 FIP1L1 FKBP1B FKRP FKTN FLAD1 FLNC FLT1 FMR1 FN1 FNDC5 FOS FOXC2 FOXH1 FOXO1 FOXO3 FOXP3 FOXRED1 FREM2 FSCN2 FST FTH1 FTL FTMT FTO FTSJ1 FUZ FXN FXYD2 G6PC1 G6PD GAA GABARAPL1 GABBR1 GABPA GAL GAP43 GAPDH GAST GATA1 GATA3 GATA4 GATA5 GATA6 GATAD1 GBA1 GBE1 GCG GCK GCM2 GDF15 GFM2 GGCT GGT1 GGTLC3 GH1 GHR GHRH GHRL GHSR GIPC1 GIPR GJA1 GJA5 GJB2 GK GLA GLB1 GLDC GLI2 GLIS3 GLO1 GLP1R GLRX5 GLUD1 GNAI2 GNAS GNB3 GNRH1 GNRHR GOT2 GPAT3 GPBAR1 GPC3 GPD2 GPR101 GPT GPX1 GPX3 GRAP2 GRB10 GRK2 GSDMD GSK3B GSN GSR GSTM1 GTF2I GTF2IRD1 GTPBP3 GUCA1A GUSB GYG1 GYS1 GZMB H2AC18 HADH HADHA HADHB HAMP HAND2 HARS1 HBA1 HBA2 HBB HBS1L HCCS HCN4 HDAC3 HDAC9 HELLS HEPH HERC2 HESX1 HFE HGF HGSNAT HIF1A HJV HLA-A HLA-B HLA-C HLA-DMA HLA-DPA1 HLA-DPB1 HLA-DQA1 HLA-DQB1 HLA-DRA HLA-DRB1 HLA-DRB3 HLA-DRB4 HLA-G HMGA1 HMGB1 HMGCL HMGCR HMOX1 HMOX2 HNF1A HNF1B HNF4A HNRNPA1 HNRNPA2B1 HP HRAS HRC HSD11B1 HSD11B2 HSD17B10 HSP90AA1 HSPA1A HSPA1B HSPA4 HSPA5 HSPA8 HSPA9 HSPB8 HSPD1 HTR1A HTR2A HTT HUWE1 IAPP IARS2 ICAM1 ICOSLG IDH1 IDH2 IDH3A IDH3B IDUA IER3IP1 IFIH1 IFNA1 IFNA2 IFNB1 IFNG IFT140 IFT172 IFT43 IFT80 IGF1 IGF1R IGF2 IGF2BP2 IGF2R IGFBP1 IGFBP2 IGFBP3 IGFBP7 IKBKB IL10 IL12B IL13 IL15 IL17A IL18 IL1A IL1B IL1R1 IL1RN IL2 IL2RA IL3 IL4 IL5 IL6 IL6R IL7R ILK INPP5F INS INS-IGF2 INSR IQCB1 IREB2 IRF3 IRS1 IRS2 ISL1 ITGA1 ITGA2 ITGA2B ITGA4 ITGA5 ITGA6 ITGA7 ITGA8 ITGA9 ITGAM ITGAV ITGB1 ITGB2 ITGB3 ITGB4 ITGB6 ITLN1 ITPR2 ITPR3 JAG1 JAK2 JAZF1 JPH2 JUN JUP KCNA2 KCND3 KCNE1 KCNE2 KCNH2 KCNJ11 KCNJ2 KCNJ5 KCNJ8 KCNQ1 KDM4C KDR KEAP1 KIF3A KIT KITLG KL KLF1 KLF10 KLF11 KLF4 KLF5 KLK1 KMT2D KNG1 KRAS KRT8 LAMA1 LAMA2 LAMA3 LAMA4 LAMB3 LAMC2 LAMP1 LAMP2 LAX1 LBR LCN2 LDB3 LEF1 LEMD2 LEMD3 LEP LEPR LGALS3 LHX4 LIG4 LIMK1 LIMS2 LIN28A LIN9 LIPC LIPE LIPH LMNA LMNB1 LMNB2 LMO7 LMOD1 LOC102723407 LOC102724197 LONP1 LOX LPA LPIN1 LPIN2 LPL LRBA LRP5 LRRC10 LTA LTBP4 LYRM4 M6PR MAF MAFA MAFB MAOA MAP2K1 MAP2K2 MAP2K4 MAP2K7 MAP3K20 MAPK1 MAPK10 MAPK14 MAPK3 MAPK8 MAPK8IP1 MAPK9 MAPT MAS1L MAT2B MAVS MB MBL2 MC2R MC3R MC4R MCL1 MDM2 MECP2 MED13 MEF2A MEF2C MEN1 MEST MET METTL1 MFAP1 MFN2 MGAM MGME1 MGP MIA2 MICA MICU1 MIF MIPEP MKKS MKRN3 MKS1 MLH1 MLN MLX MLXIPL MLYCD MME MMP1 MMP14 MMP2 MMP3 MMP7 MMP9 MMUT MNX1 MPO MPP2 MPV17 MRAP MRAS MRPL44 MRRF MST1 MSTN MT-ATP6 MT-ATP8 MT-CO1 MT-CO2 MT-CO3 MT-CYB MT-ND1 MT-ND2 MT-ND3 MT-ND4 MT-ND4L MT-ND5 MT-ND6 MTDH MTFMT MTHFR MTM1 MTNR1B MTO1 MTOR MTRFR MTTP MTUS1 MX1 MYBPC1 MYBPC2 MYBPC3 MYBPH MYC MYD88 MYH6 MYH7 MYH7B MYH9 MYL2 MYL3 MYLK2 MYO6 MYO7A MYOCD MYOD1 MYOT MYOZ2 MYPN NAGA NAGLU NAMPT NANOG NCAM1 NCF1 NCS1 NDUFA1 NDUFA10 NDUFA11 NDUFA12 NDUFA13 NDUFA2 NDUFA6 NDUFA9 NDUFAF1 NDUFAF2 NDUFAF3 NDUFAF4 NDUFAF5 NDUFAF6 NDUFAF8 NDUFB10 NDUFB11 NDUFB3 NDUFB6 NDUFB8 NDUFB9 NDUFS1 NDUFS2 NDUFS3 NDUFS4 NDUFS6 NDUFS7 NDUFS8 NDUFV1 NDUFV2 NEB NEBL NECTIN1 NEDD4L NEK2 NEK8 NEK9 NEO1 NEU1 NEUROD1 NEXN NF1 NFE2L2 NFKB1 NFKBIA NGF NGFR NHLRC1 NKX2-5 NLRP3 NLRP5 NNAT NNT NOD2 NODAL NOP2 NOS1 NOS2 NOS3 NOTCH1 NOX4 NPC1 NPHP1 NPHP3 NPHS1 NPM1 NPPA NPPB NPPC NPTX2 NPY NR1H2 NR1H4 NR1I2 NR3C1 NR3C2 NRAP NRAS NRF1 NRG1 NSD1 NSUN2 NSUN5 NSUN6 NTRK1 NTS NUBPL NUDT10 OCA2 OFD1 OGA OLR1 OPA1 OPA3 OPRM1 OPTN OTC OTX2 P2RY12 PAEP PAGR1 PALB2 PALLD PANK1 PANK2 PAPPA PARK7 PARP1 PAX4 PAX6 PBX1 PC PCARE PCCA PCK2 PCSK2 PCSK9 PDCD1 PDE11A PDE3A PDE3B PDE5A PDE6A PDE6B PDGFB PDGFRA PDGFRB PDGFRL PDHA1 PDK4 PDP1 PDSS1 PDSS2 PDX1 PECAM1 PEG10 PEG3 PET117 PEX1 PEX10 PEX16 PEX2 PEX3 PEX5 PEX6 PEX7 PF4 PFKM PGC PGF PGM1 PHB1 PHIP PHYH PIK3C2A PIK3CA PIK3CB PIK3CD PIK3CG PIM1 PINK1 PIP5K1B PKD2 PKLR PLA2G6 PLA2G7 PLAGL1 PLAT PLEC PLEK PLIN1 PLN PMM2 PMPCA PNLIP PNPLA2 POLDIP2 POLG POLG2 POMC POMGNT1 PON1 PON2 POSTN POTEF PPARA PPARD PPARG PPARGC1A PPARGC1B PPCS PPIA PPIF PPOX PPP1R3A PRDM10 PRDM16 PRKAA1 PRKAA2 PRKAB1 PRKACA PRKACG PRKAG2 PRKAR1A PRKCA PRKCB PRKCD PRKCE PRKCH PRKCZ PRKD1 PRKG1 PRKN PRL PRNP PROC PRODH PROK2 PROKR2 PROM1 PRPF31 PRPF8 PRPH2 PRPS1 PRTN3 PSAP PSEN1 PSEN2 PSMA5 PSMB8 PSMB9 PSMD4 PSMD5 PTCH1 PTEN PTGDS PTGS2 PTH PTPA PTPN1 PTPN11 PTPN22 PTPRC PTRH2 PTS PTX3 PUS1 PUS10 PUS3 PYCARD PYGL PYGM PYY RABGEF1 RAC1 RAD51 RAD51C RAD9B RAF1 RAP1A RARRES2 RB1 RBCK1 RBFOX2 RBM20 RBP4 RCE1 RDH12 RECK RELA REN RENBP RERE RET RETN RFC2 RHAG RHD RHO RHOA RHOD RHOU RIGI RLBP1 RLN2 RLN3 RMI2 RNASEH2A RNASEH2B RNASEH2C RND1 RND2 RNF19A ROM1 ROS1 RPE65 RPGR RPGRIP1L RPH3A RPS26 RPS27A RPS3A RPS6KA1 RPS6KB1 RRAD RRM2B RTL1 RTN4 RUNX2 RYR1 RYR2 S100A12 S100B SACS SAG SAMHD1 SARDH SCARB1 SCD SCG5 SCN1A SCN1B SCN3A SCN5A SCO1 SCO2 SDC3 SDCCAG8 SDHA SDHAF1 SDHB SDHD SEC23B SELE SELENON SELL SELP SEMA4A SERAC1 SERPINA1 SERPINA3 SERPINA6 SERPINA7 SERPINC1 SERPINE1 SERPINF2 SETX SGCB SGCD SGCG SGK1 SGSH SHBG SHC1 SHH SI SIM1 SIRT1 SIRT2 SIRT3 SIRT4 SIRT5 SIRT6 SIRT7 SIX3 SLC11A2 SLC12A3 SLC17A5 SLC19A1 SLC19A2 SLC19A3 SLC22A4 SLC22A5 SLC25A20 SLC25A24 SLC25A28 SLC25A3 SLC25A37 SLC25A4 SLC26A4 SLC27A1 SLC2A1 SLC2A2 SLC2A4 SLC30A10 SLC30A8 SLC33A1 SLC39A14 SLC39A8 SLC40A1 SLC46A1 SLC4A1 SLC4A5 SLC52A3 SLC5A1 SLC5A2 SLC6A3 SLC6A4 SLC6A6 SLC8A1 SLC9A1 SLC9B1 SLPI SLX4 SMAD2 SMAD3 SMAD4 SMAD7 SMC1A SMC2 SMCHD1 SMURF1 SNCA SNRPN SNTA1 SOCS1 SOCS3 SOD1 SOD2 SOD3 SOS1 SOS2 SOX2 SOX3 SOX9 SP1 SP3 SPEG SPINK1 SPINK5 SPP1 SPTB SQSTM1 SRA1 SRC SRD5A3 SREBF1 SST ST3GAL4 STAG2 STAR STAT1 STAT3 STAT5A STAT5B STEAP3 STK11 STS STUB1 STX1A SUFU SUMO4 SUN1 SUN2 SURF1 SYK SYNE1 SYNE2 SYNE3 SYNM SYVN1 TAC1 TAC3 TACO1 TAGAP TAP1 TAP2 TARBP1 TAX1BP1 TBC1D1 TBC1D4 TBK1 TBL2 TBX20 TBX5 TCAP TCF21 TCF4 TCF7L2 TERF2IP TERT TF TFAM TFAP2A TFB1M TFEB TFR2 TFRC TGFB1 TGFB2 TGFB3 TGFBR1 TGFBR2 TGIF1 TH THADA THBD THBS1 TIA1 TIMMDC1 TIMP1 TIMP2 TIMP3 TINCR TK2 TKT TLR1 TLR10 TLR2 TLR3 TLR4 TLR5 TLR6 TLR7 TLR8 TLR9 TMEM126A TMEM126B TMEM67 TMEM70 TMPO TMPRSS6 TNF TNFRSF10A TNFRSF11A TNFRSF11B TNFRSF1A TNFRSF1B TNFRSF25 TNFSF10 TNFSF11 TNNC1 TNNC2 TNNI3 TNNI3K TNNT1 TNNT2 TOMM20 TOMM40 TOP1 TOP3A TOR2A TP53 TP63 TPM1 TPM2 TPM3 TPO TRDN TREX1 TRH TRIB3 TRIM32 TRIM37 TRIT1 TRMO TRMT1 TRMT11 TRMT112 TRMT2B TRMT5 TRMT6 TRMT61A TRMU TRNT1 TRPM4 TRPM7 TRPV4 TSC1 TSC2 TSHR TTC7A TTN TTPA TTR TUBA1A TUBB1 TUG1 TULP1 TUSC3 TWNK TXN TXNIP TXNRD2 TXNRD3 TYK2 TYMP TYR U2AF1 UBR1 UCP1 UCP2 UCP3 UGT1A1 UMOD UQCRFS1 UROD USF1 USH1C USH2A USP7 USP8 USP9X UTS2 VANGL1 VCAM1 VCL VCP VDAC1 VDR VEGFA VEGFB VHL VIM VIP VMA12 VPS13A VPS13B VTN VWF WARS2 WDR20 WDR4 WDR45 WDTC1 WFS1 WRN WT1 XBP1 XDH XIRP1 XIRP2 XK XPC XPNPEP3 XPR1 XRCC2 XRCC4 XYLT2 YARS2 ZDBF2 ZFP57 ZIC3 ZMPSTE24 ZNF23 ZNHIT3
Column: 7382130.f7.txt--Total_disease_targets
Caption: Supplementary data 2: the details on DCM-related targets from the DisGeNET database, OMIM database, and GeneCard database (relevance score > 5)  Click here for additional data file

Genes (76): ACE ACP1 AGTR1 AKR1B1 ALDH2 ALOX12 AR ATP12A BAX BCL2 BCL2L1 CASP1 CASP3 CASP8 CASP9 CCND1 CDK4 CDKN1A CREB1 CSF2 CTSB CYP17A1 CYP19A1 DPP4 EDNRA EDNRB F2 F9 FASLG FGF2 FOS GPBAR1 HSD11B1 ICAM1 IKBKB IL1B IL6 ITGA4 JAK2 JUN MAPK8 MCL1 MDM2 MMP1 MMP2 MMP3 MMP9 MPO MTFMT MTHFR NFKBIA NOS3 NR1H2 NR1H4 NR3C1 NR3C2 OPRM1 PECAM1 PPARG PRKCA PTGS2 PTPN1 PTPN11 RCE1 RELA REN SELE SHBG STAT3 STS TERT TLR9 TNF TP63 TUBB1 VEGFA
Column: 7382130.f2.txt--Targe
Caption: Supplementary Table 2: Celastrol-DCM interactive targets  Click here for additional data file

Paper: PMC9278495
